Paper: PMC12388960
Source: Rummagene, which extracts columns of genes from supplementary tables. Genes are given as human symbols even where the study used another organism, and not in the table's order.

Column: pharmaceutics-17-01047.nxml-Table_A2-pH_4_0; pharmaceutics-17-01047.nxml-Table_6-Formulation_No; pharmaceutics-17-01047.nxml-Table_8-Formulation_no
Genes (7): F8, F9, F12, ATP5PF, F11, F10, F7
